Gene lists read by software from the paper's tables and supplementary files (Rummagene). Names were converted to human gene symbols, whatever the organism studied; row order is not kept.

Genes (18): ATM, BRCA1, BRCA2, BRIP1, EPCAM, FH, MLH1, MSH2, MSH6, PALB2, PMS2, POLD1, POLE, PTEN, RAD51C, RAD51D, STK11, TP53
Column: v1.xml-Table_2-Unnamed_0

Paper: PMC12836400
